Paper: PMC11429560
Gene lists read by software from the paper's tables and supplementary files (Rummagene). Names were converted to human gene symbols, whatever the organism studied; row order is not kept.

Column: biomolecules-14-01163.nxml-Table_2-Proteins
Genes (10): PRSS8 LAMP3 FABP1 TNFRSF11A LAIR1 PLAUR AGRN FSTL3 TREM2 LGALS9
